Paper: PMC9984554
Source: Rummagene, which extracts columns of genes from supplementary tables. Genes are given as human symbols even where the study used another organism, and not in the table's order.

Column: main.nxml--Gene
Caption: composition of the MSIMEP reduced model is based on a 25 CpG probe set (**Table 2**)  Description of the 25 CpG probes of the MSIMEP reduced modelC1orf95MLH1ARHGEF3TSC22D2GPR160LY6G6EPRR15EXT1WNK2TEAD1NEK3ADCY9TRIP10
Genes (12): WNK2, PRR15, TEAD1, GPR160, EXT1, ARHGEF3, TSC22D2, STUM, MLH1, NEK3, ADCY9, TRIP10
